Paper: PMC9206231
Gene lists read by software from the paper's tables and supplementary files (Rummagene). Names were converted to human gene symbols, whatever the organism studied; row order is not kept.

Column: v1.xml-Table_1-Gene_Name
Genes (17): ALDOA BASP1 BFSP1 BFSP2 CRYAA CRYAB CRYBA1 CRYBA4 CRYBB1 CRYBB2 CRYGC CRYGD CRYGS GJA3 GJA8 HSPG2 MIP

Column: v1.xml-Table_2-Gene_Name
Genes (21): BASP1 BFSP1 BFSP2 BPGM CRYAA CRYAB CRYBA1 CRYBA4 CRYBB1 CRYBB2 CRYGS DBN1 EPB41 GJA3 GJA8 LCTL MIP NDUFA13 PYGB SPTAN1 WFS1
